Source: Rummagene, which extracts columns of genes from supplementary tables. Genes are given as human symbols even where the study used another organism, and not in the table's order.

Genes (7): CCL25, CCL28, CXCL10, CXCL11, CXCL12, CXCL16, CXCL9
Column: IJHEP2012-102839.nxml--Chemokine
Caption: The observed patterns of chemokine expression in normal and PBC liver are illustrated in **Table 1**  Chemokine expression patterns in the portal tract, sinusoidal endothelium, and bile duct of normal and PBC liverNormalCXCL9CXCL10CXCL11CXCL12CXCL16CCL25CCL28

Paper: PMC3251911
